Paper: PMC8301379
Gene lists read by software from the paper's tables and supplementary files (Rummagene). Names were converted to human gene symbols, whatever the organism studied; row order is not kept.

Column: fgene-12-686000.nxml--Gene_name
Caption: were presented as mean ± standard deviation (SD). The primer sequences are shown in **Table 1**  Primers used for qRT-PCR analysisGAPDHALKBH5WTAPMETTL3METTL14FTO
Genes (6): ALKBH5 FTO GAPDH METTL14 METTL3 WTAP
